Paper: PMC8144016
Source: Rummagene, which extracts columns of genes from supplementary tables. Genes are given as human symbols even where the study used another organism, and not in the table's order.

Column: 10038_2020_874_MOESM28_ESM.xlsx-GTEx-Gene_Symbol
Caption: 14 out of 43 SNPs were found in the other two previous studies (Table **S4**)  Table S4
Genes (12): EIF2A ZXDC LRATD1 PMP22 CHST13 TEKT3 PIWIL1 TBC1D7 LAIR1 ZNF644 OBI1 IFT52

Column: 10038_2020_874_MOESM29_ESM.xlsx-Table_S3-Overlapped_Gene
Caption: SNPnexas tool to examine the function of the annotated genes in the GWAS. Table **S5**  Table S5
Genes (16): PTPRT HECW2 PIWIL1 UROC1 DNER ARHGAP26 MBP OPN3 CHML LPP EVA1A NBAS ITPR1 NXN KCNMA1 ATG5
